Paper: PMC5711542
Source: Rummagene, which extracts columns of genes from supplementary tables. Genes are given as human symbols even where the study used another organism, and not in the table's order.

Column: v1.xml-Table_2-Gene_neighborhood
Genes (14): MTAP, MX2, ARNT, SLC45A2, TYR, IRF4, OCA2, HERC2, ASIP, CCND1, PLA2G6, PARP1, NID1, PIGU
